Source: Rummagene, which extracts columns of genes from supplementary tables. Genes are given as human symbols even where the study used another organism, and not in the table's order.

Genes (10): ARG1, IGF1, IL10, MMP9, RETNLB, SPP1, TGFB1, TIMP1, TNF, VEGFA
Column: 395_2019_742_MOESM2_ESM.docx-1-Gene
Caption: Supplementary material 2 (DOCX 24 kb)

Paper: PMC6675756
